Paper: PMC5628952 (part 2 of 2)
Source: Rummagene, which extracts columns of genes from supplementary tables. Genes are given as human symbols even where the study used another organism, and not in the table's order.

Column: mmc3.xlsx-Table_S10-Supplementary_Table_S10_List_of_significantly_differentially_expressed_genes_identified_in_HPV-negative_early_tongue_tumors
Caption: Supplementary data 3
Genes (539): ACP5, ACP7, ADAM10, ADAMTS15, ADAP2, ADCY7, AHNAK2, AHR, AKNA, ALDH3B2, ALOX12B, ANLN, ANPEP, ANXA8, ANXA8L1, AP1M2, AP1S3, AP5B1, APBB1IP, APCDD1, APOBR, APOL6, AQP9, ARAP2, ARF3, ARHGAP1, ARHGAP23, ARHGEF35, ARHGEF5, ARL4C, ARL4D, ARSJ, ASF1B, ATAD2, ATL3, ATP10D, B3GNT5, B4GALNT3, BAK1, BASP1, BCL3, BCR, BDKRB2, BNC1, BUB1, C1QB, C2CD4A, C5AR1, C6orf132, C6orf141, CALB1, CARD11, CASP14, CCDC71L, CCL11, CCL18, CCL22, CCNB1, CCNB2, CCR1, CCR5, CCR7, CD177, CD180, CD19, CD2, CD276, CD300E, CD3E, CD5, CD53, CD68, CD7, CD80, CDA, CDC20, CDC42BPG, CDC42EP1, CDC42EP4, CDC6, CDCA3, CDCA5, CDCA8, CDH1, CDH3, CDSN, CDT1, CELSR1, CELSR2, CEMIP, CENPF, CENPI, CERS3, CFB, CGAS, CHST11, CHST2, CIITA, CLCA2, CLDN1, CLPTM1L, CLSTN3, CMIP, CMTM6, CNGB1, CNN2, CNTNAP2, COL4A1, COL4A2, COLGALT1, COTL1, CPNE5, CPZ, CRABP2, CRYBG2, CSF1R, CSF2, CSF2RB, CSK, CST1, CTLA4, CTPS1, CTSS, CXCL1, CXCL13, CXCL6, CXCR1, CXCR2, CYBB, CYP26B1, CYP27C1, CYTH4, CYTIP, DAAM1, DAP, DDX60, DEFB4A, DIP2B, DLGAP3, DNAH5, DOCK2, DSG2, DUSP14, DUSP7, ECT2, EDEM1, EFHD2, EFNB1, EHD2, EHD4, ELF4, ELK3, EPHA2, EPHB2, EPHB3, EPHB4, EPPK1, EREG, ERN1, EXT1, F11R, F2RL1, FADD, FAM110C, FAM43A, FASN, FAT1, FAT2, FBN2, FCER1G, FCN1, FCRL2, FCRL5, FEM1B, FERMT1, FFAR2, FGD2, FHDC1, FJX1, FMNL1, FOLR3, FOSL1, FOXE1, FOXN1, FPR3, FRMD8, FURIN, GALNT3, GALNT6, GBP3, GINS4, GJA1, GJB3, GJB4, GJB5, GLDC, GMIP, GNA12, GNA15, GPR132, GPR153, GPR15LG, GPR176, GPR68, GPRC5A, GPRIN1, GREM1, GRHL1, GRIN2D, GRN, GSDMA, GSDMC, GZMB, H2BC12, HCAR2, HCAR3, HCLS1, HEPHL1, HES2, HFE, HLA-DQA1, HMGB3, HOOK1, HOXC13, HSH2D, HYOU1, ICOS, IDO1, IER3, IFFO2, IFI30, IFIH1, IFIT2, IGFBP2, IGSF3, IL11, IL17RA, IL22RA1, IL2RA, IL2RB, IL2RG, IL36G, IL7R, IRF4, IRF8, ISG20, ISG20L2, ITGA4, ITGAX, ITGB2, ITGB5, ITK, ITPR3, ITPRIP, JAK3, KCNK1, KCNK6, KCTD11, KDF1, KDM5B, KHDC1L, KIF26B, KIF2C, KIF4A, KIFC1, KIRREL1, KLF16, KLHL6, KPNA2, KRT75, KYNU, LAD1, LAMA1, LAMP3, LAPTM5, LASP1, LCP1, LCP2, LGALS3BP, LGALS7, LHFPL2, LILRB2, LILRB4, LIPG, LMNB1, LMNB2, LOXL2, LPCAT1, LRP10, LRRC15, LRRC59, LRRC8E, LTBR, LURAP1L, LYN, LYPD3, MAFB, MAGEA3, MAGEB2, MAN1A1, MAPK13, MARCKSL1, MBOAT2, MCM5, MDFI, MEAK7, MFHAS1, MICALL1, MISP, MMP11, MMP12, MMP13, MMP14, MMP7, MMP9, MNT, MOB3A, MOCOS, MOXD1, MX2, MXRA5, MYBL2, MYO10, MYO1D, MYO1E, MYO1F, MYO1G, N4BP1, NACC1, NCAPH, NCF1, NDST1, NEFL, NETO2, NFAM1, NIPAL1, NIPAL4, NLGN4X, NLRC5, NOD2, NUAK2, NXPH4, OAS3, OLFM2, OSM, OTUB2, P2RY1, P3H2, PACS1, PARP12, PCSK9, PCYT1A, PDIA4, PDZK1IP1, PFKFB4, PGAM1, PGLYRP3, PGLYRP4, PGM2, PHLDA1, PHLDA2, PI15, PI3, PIEZO1, PIK3CG, PIM2, PKP3, PLA2G2F, PLA2G4D, PLA2G4E, PLCB2, PLCB3, PLD2, PLEK2, PLSCR1, PLXNA1, PNP, POLR2A, POU2AF1, PPP1R9B, PPP2R2C, PRAG1, PRMT2IP, PRRG4, PRSS22, PRSS23, PSD4, PTGFRN, PTGS2, PTPRC, PTPRE, PTPRF, PXDN, PYGL, RAB31, RAB38, RAB8A, RAC2, RAET1L, RAP2B, RASAL3, REEP4, RHOD, RHOG, RHOH, RIMS3, RIPK4, RNF19B, RPS6KA1, RPS6KA4, RRAGC, RSAD2, S100A7A, SACK1B, SACK1C, SACK1F, SACK1G, SACK1H, SAMD4B, SAMD9, SAMSN1, SASH3, SBNO2, SCD, SDC3, SDK2, SDR9C7, SDS, SEC24D, SECTM1, SEL1L3, SELL, SELPLG, SERPINB3, SERPINB4, SERPINB5, SGPP2, SH3BGRL3, SH3BP1, SH3PXD2B, SH3TC1, SHB, SHISA5, SHISAL1, SHKBP1, SIAH2, SKAP2, SLAMF7, SLC10A6, SLC11A1, SLC27A4, SLC2A1, SLC31A1, SLC38A12, SLC38A5, SLC43A2, SLC6A14, SLC7A1, SLC9A1, SMIM3, SNAI2, SNX33, SOCS3, SORL1, SOWAHC, SPAG5, SPN, SPON1, SPRR4, SPTBN2, SQLE, SRC, SREBF2, ST14, STK10, STK17B, STK4, STX11, TACC3, TBC1D16, TBC1D2, TENM2, TENT5B, TET3, TGFA, TGFB1, TGM1, THBS2, THY1, TIAM1, TIGIT, TK1, TKT, TLCD3A, TLR2, TLR6, TMEM132A, TMEM154, TMEM79, TNC, TNFAIP3, TNFAIP6, TNFRSF10A, TNFRSF12A, TNFRSF21, TNFRSF9, TOP2A, TOR4A, TPX2, TRAF4, TRAF7, TREM2, TRPV3, TSKU, TSPAN10, TTLL12, TTYH3, TUBA1C, TUBB2A, TUBB3, TUBB6, UBASH3B, UBD, UGCG, ULBP2, UNC5B, USB1, VASP, VDR, WAS, WDFY4, WFDC12, WFDC5, WNT7B, ZC3H12A, ZC3H12D, ZDHHC18, ZNF469, ZNF710

Column: mmc3.xlsx-Table_S10-Unnamed_2
Caption: Supplementary data 3
Genes (162): ABRA, ACYP2, ADCY2, ALPK2, APOBEC2, AQP4, ART5, ASB12, ASB15, BPIFB2, C6orf58, CA14, CA3, CACNA1S, CACNG1, CALML6, CAP2, CASQ1, CCDC28B, CFAP46, CFAP95, CIROZ, CLCN1, CLCN4, CMBL, CMYA5, COL4A3, COQ8A, COX6A2, COX7A1, CRYAB, DDIT4L, DEPTOR, DGCR6, DHRS7C, DUSP26, EEF1A2, EXTL1, FABP3, FABP7, FBP2, FBXO40, FITM1, FRZB, FSD2, GADL1, GAMT, GMPR, GRB14, HRC, HS3ST5, HSPB3, IL17D, JPH1, JSRP1, KBTBD12, KBTBD13, KCNT1, KLHL31, KLHL38, KLHL40, KLHL41, KLKB1, KY, LINGO4, LMOD2, LMOD3, LRRC14B, LRRC2, LRRC26, LRRC30, LRRC66, MACROD1, MAPK12, MCRIP2, MLIP, MPZ, MT3, MTLN, MUC5B, MUC7, MYBPC2, MYF6, MYH7, MYL1, MYL11, MYL2, MYL3, MYLK2, MYLK3, MYLK4, MYOC, MYOM2, MYOZ1, MYOZ2, NEURL1, NMRK2, PADI2, PCARE, PCDH20, PEBP4, PERM1, PGAM2, PHKG1, PIGR, PIP, PKIA, PLAAT1, PLPP7, PNMT, PPARGC1A, PPP1R3A, PPP1R3C, PRKAA2, RGS9BP, RPL3L, RRAGD, SBK2, SCGB3A1, SCN2B, SEC14L5, SGCG, SH2D1B, SH3BGR, SIX1, SLC25A34, SLC25A4, SLC29A2, SLC2A4, SLC36A2, SLC47A1, SLC7A14, SLC9A2, SLN, SMCO1, SMTNL1, SMYD1, SRL, STAC3, STATH, STK33, SYPL2, TBX15, TCAP, TCEA3, TMEM182, TMEM266, TMEM38A, TMEM52, TMOD4, TNNC1, TNNC2, TNNI1, TOGARAM2, TRIM63, TUBA8, TXLNB, UBE2QL1, USP13, USP6, YIPF7, ZG16B
